Gene lists read by software from the paper's tables and supplementary files (Rummagene). Names were converted to human gene symbols, whatever the organism studied; row order is not kept.

Genes (843): AAMP ABCF1 ABI3BP ACADVL ACTB ACTG1 ACTR10 ACTR3 ADAMTS1 ADAMTS5 ADH5 ADIRF ADRM1 AGT AHNAK AHSA1 AIFM2 AIMP1 AIMP2 AKR1C1 AKR1C3 ALDOA AMOTL2 ANGPTL4 ANXA11 ANXA2 ANXA5 AOPEP AP2M1 AP3S1 APEX1 APRT ARF1 ARF4 ARHGAP29 ARID5B ARPC3 ATOH8 ATP1B3 ATP2B1 ATP5F1A ATP5F1B ATP5F1C ATP5F1D ATP5MC1 ATP5MC2 ATP5MC3 ATP5MF ATP5PB ATP5PD ATP5PO ATP6V0E1 AXL B2M B4GALT1 BANF1 BASP1 BAZ1A BBLN BGN BICC1 BID BIRC3 BMP2 BMP4 BRI3 BRIX1 BST2 BTF3 BUD23 C11orf24 C11orf96 C12orf75 C14orf119 C1GALT1C1 C1QBP C1R C1S CALD1 CAPZB CAVIN1 CBR1 CCDC80 CCDC85B CCL2 CCL20 CCL8 CCN2 CCN6 CCND1 CCND2 CCT2 CCT3 CCT4 CCT5 CCT6A CCT7 CCT8 CD151 CD2BP2 CD59 CD63 CD82 CDC123 CDC37 CDC42EP2 CDKN1A CEBPB CEBPD CFL1 CH25H CHCHD2 CHI3L1 CHLSN CHMP2A CHMP5 CHPT1 CISD1 CITED2 CKS2 CLDN1 CLIC1 CLTA CLU COL12A1 COL14A1 COL1A1 COL1A2 COL3A1 COL4A1 COL4A2 COL5A3 COL6A1 COL6A2 COL6A3 COL8A1 COMMD6 COMP COPE COPS6 COPZ1 COPZ2 COTL1 COX4I1 COX5A COX5B COX6A1 COX6B1 COX6C COX7A2 COX7B COX8A COXFA4 COXFA4L2 COXFA4L3 CRIM1 CRISPLD2 CRTAC1 CRYAB CSF1 CTSA CTSC CTSD CTSF CTSL CXCL1 CXCL2 CXCL3 CXCL5 CXCL6 CXCL8 CXXC5 CYC1 CYCS DAB2 DAD1 DBI DCAF13 DCBLD2 DCTN2 DCTN3 DDA1 DDAH1 DDT DDX18 DDX39A DDX5 DHRS3 DHRS4L2 DIO2 DNAJA1 DNAJB11 DNAJC15 DNAJC7 DNAJC8 DOK1 DUSP4 DYNLL1 DYNLT1 EBNA1BP2 ECH1 ECHS1 ECM1 ECRG4 EDF1 EDIL3 EEF2 EID1 EIF1B EIF3D EIF3G EIF3I EIF3K EIF4A1 EIF4A3 EIF6 ELL2 ELN EMC3 EMC4 EMC7 ENC1 ENO1 ENSA ENY2 EPG5 EPHX1 EPSTI1 ERBIN ERH ESD ETFB ETV7 EVA1B F3 FAU FBLN1 FBLN7 FBN1 FBXO32 FDX1 FGF1 FGF2 FGFR1 FGFRL1 FHL2 FILIP1 FKBP10 FKBP11 FKBP3 FKBP4 FLRT2 FOSL2 FOXC1 FRMD6 FST FSTL1 FTH1 FTL G0S2 G6PD GADD45A GALNT1 GAPDH GAS6 GBP1 GBP2 GDF15 GDF6 GDI2 GET3 GGT5 GHITM GJA1 GLIPR1 GLIPR2 GLRX3 GMDS GNG11 GNL2 GNL3 GPM6B GPX3 GPX4 GRN GRPEL1 GSDMD GSTK1 GSTM3 GSTO1 GSTP1 GUK1 H2AJ H3-3A H3-3B HADHA HADHB HAPLN1 HDAC2 HEBP2 HEG1 HERC4 HES4 HIF1A HIGD2A HLA-A HLA-B HLA-C HLA-E HLA-F HM13 HMGA1 HMGB1 HNRNPA0 HNRNPA1 HNRNPA2B1 HNRNPA3 HNRNPDL HNRNPF HNRNPK HNRNPM HOXA10 HSD17B10 HSP90AA1 HSP90AB1 HSPA5 HSPA8 HSPB7 HSPBP1 HSPD1 HSPE1 HTRA1 ID4 IDH3B IDH3G IER2 IER3 IFI16 IFI27 IFI35 IFI44L IFI6 IFITM2 IFITM3 IFNGR1 IGFBP2 IGFBP3 IGFBP4 IGFBP5 IGFBP7 IK IL11 IL32 IL6 ILF2 ILK IMPDH2 IRF1 ISG15 ISOC2 ITGA5 ITGAE ITGB1BP1 ITM2B ITPA JTB JUN JUNB KARS1 KCNE4 KCNMA1 KLF9 KPNA2 KRT17 KYNU LAMP2 LAP3 LAPTM4A LAYN LBH LDHB LGALS1 LGALS3 LGALS3BP LIMCH1 LIMS1 LMNA LMO7 LOX LOXL1 LSP1 LUM LY6E LY6K LYAR MAF MAFF MAGOH MANF MARCKS MARCKSL1 MAT2A MCTS1 MDH1 MDH2 MDK MEDAG MFGE8 MGST1 MICOS13 MMP1 MORF4L1 MORF4L2 MPHOSPH6 MRFAP1 MRPL13 MRPL16 MRPL2 MRPL22 MRPL24 MRPL27 MRPL28 MRPL3 MRPL32 MRPL40 MRPL47 MRPS18B MRPS18C MRPS21 MRPS25 MRPS7 MRTO4 MSC MT-ATP6 MT-CO1 MT-CO2 MT-CO3 MT-CYB MT-ND1 MT-ND2 MT-ND3 MT-ND4 MT-ND4L MT-ND5 MT-ND6 MT1E MT1G MT1H MT1M MT1X MT2A MTCH2 MVP MX1 MXRA5 MYC MYL12B MYL6 MYL9 MYLK NAA20 NAPA NASP NBDY NDN NDP NDUFA10 NDUFA6 NDUFA8 NDUFA9 NDUFB10 NDUFB2 NDUFB3 NDUFB4 NDUFB5 NDUFB6 NDUFB8 NDUFB9 NDUFC2 NDUFS2 NDUFS3 NDUFS5 NDUFS6 NDUFS7 NDUFV1 NDUFV2 NECTIN2 NEGR1 NELFE NENF NEXN NFE2L1 NFIB NFIX NFKBIA NGF NICOL1 NIFK NME1 NME4 NNMT NOP16 NOP56 NOSIP NOTCH3 NPM1 NQO1 NREP NRP1 NRP2 NT5E NTN4 NUCLEOLIN NUDC OCIAD1 OCIAD2 OLFM2 ORMDL2 OS9 OSBPL8 OSGIN2 OST4 PA2G4 PAFAH1B2 PAG1 PALMD PAPPA PARK7 PBDC1 PCBD1 PCMT1 PCOLCE PDGFRB PDIA3 PDLIM2 PDLIM7 PEBP1 PEPD PERP PFDN2 PFDN6 PFKP PGAM1 PGK1 PGM2L1 PHACTR2 PHB1 PHB2 PIEZO2 PKM PLAAT3 PLAAT4 PLAC9 PLAU PLEC PLOD2 PLSCR1 PLXDC2 PMEPA1 PMF1 POLR1H POLR2E POLR2G POLR2H POMP PPA1 PPIA PPIB PPIF PPM1G PPP1CA PPP1R14B PPP1R3C PPP4C PQBP1 PRDX1 PRDX2 PRDX3 PRDX6 PRELP PRMT1 PRPF31 PRRX1 PRUNE2 PSAP PSENEN PSMA1 PSMA2 PSMA3 PSMA4 PSMA5 PSMA7 PSMB1 PSMB2 PSMB3 PSMB4 PSMB5 PSMB6 PSMB7 PSMB8 PSMB9 PSMC1 PSMC2 PSMC3 PSMC4 PSMC5 PSMC6 PSMD13 PSMD2 PSMD3 PSMD4 PSMD7 PSMD8 PSME1 PSME2 PSMG2 PTGES3 PTMA PTTG1IP PUF60 PXDN QSOX1 RAB13 RAB5C RAB7A RABAC1 RACK1 RAMP1 RAN RANBP1 RAPH1 RBM25 RBM3 RBM42 RBM8A RBMS3 RBP4 RBX1 RCN1 RCN3 REXO2 RFXANK RGS3 RHOBTB3 RHOC RNF114 RNH1 RPL22L1 RPL34 RPL6 RPS19 RPS26 RPS29 RPS9 RRAGA RRP9 RRS1 RSL24D1 RSPO3 RTF2 RTRAF RUVBL1 S100A11 S100A4 S100A6 S1PR3 SAA1 SAP18 SAT1 SBF2 SCAND1 SCG2 SCRG1 SDC2 SDC4 SDCBP SDHC SDHD SEC11A SELENOM SELENOW SEMA3A SEMA3C SERBP1 SERPINE2 SERPING1 SERPINH1 SF3B2 SF3B4 SF3B5 SF3B6 SH3BGRL3 SIRPA SKP1 SLC25A3 SLC25A5 SLC25A6 SLC38A2 SLC39A14 SLC3A2 SLC5A3 SLC7A2 SLIRP SLPI SMURF2 SNAI2 SNRNP40 SNRPB SNRPB2 SNRPC SNRPD1 SNRPD2 SNRPD3 SNRPE SNRPF SNRPG SNU13 SNW1 SOD3 SOX4 SPAG7 SPARC SPCS1 SPCS2 SPHK1 SPINT2 SPTBN1 SQOR SQSTM1 SRGAP1 SRGN SRI SRP14 SRRM2 SRSF3 SRSF4 SRSF5 SRSF7 SSB SSBP1 SSR2 SSRP1 STAT1 STC1 STC2 STEAP1 STIP1 SUB1 SUCLG1 SULF1 SULF2 SUMO2 SVIL SVIP SYF2 SYNE1 TAGLN2 TALDO1 TAP1 TAP2 TBL1XR1 TBX2 TCP1 TFPI TFPI2 TGFB1I1 TGFB2 TGFBI TGFBR1 THBS1 THRAP3 TIMM13 TIMP1 TIMP2 TIMP3 TKT TMA7 TMBIM6 TMED9 TMEM109 TMEM219 TMEM50A TMSB4X TNFAIP6 TNFRSF11B TOMM40 TOMM7 TOP1 TPD52L1 TPI1 TPM2 TPM4 TPR TPT1 TRAM1 TRAM2 TRAPPC2L TRAPPC4 TSC22D1 TSFM TSG101 TTC3 TUBA1A TUBA1B TUBA1C TUBB TUBB4B TUFM TXNDC17 TXNIP TXNL1 TYMP UAP1 UBB UBC UBE2E1 UBE2L6 UBXN1 UBXN4 UFC1 UFD1 UQCC2 UQCRC1 UQCRC2 UQCRH UTP11 VAPA VBP1 VCAM1 VCAN VDAC1 VDAC2 VDAC3 VPS28 WDR46 WDR74 WNT5A XRCC5 XRCC6 YWHAG ZBED11 ZC3H12A ZNF385D
Column: mmc3.xlsx-Table_S2-Table_S2_DEGs_between_HTC-1_and_HTC-2; mmc3.xlsx-Table_S2-Unnamed_7

Genes (501): AAK1 AAMDC ACTB ACTG1 ACTN4 AHNAK AKAP12 ANKRD11 ANLN ANP32E ANXA1 ANXA2 ANXA7 AP2B1 APLP2 APRT ARF1 ARHGAP11A ARID5B ARL4A ARL6IP1 ARPC2 ASPM ATAD2 ATP13A3 ATP2B1 ATP5MC1 AURKA AURKB AXL B2M BAX BCL2L12 BCL7C BDNF BEX3 BIRC2 BIRC5 BRCA1 BRD8 BTG1 BUB1 BUB1B BUB3 C12orf75 C1QBP C1R C8orf88 CACYBP CALD1 CALM1 CALM2 CALM3 CAPG CAST CAVIN3 CBR3 CBX1 CBX5 CCDC18 CCDC80 CCDC88A CCL2 CCL20 CCN1 CCN2 CCNA2 CCNB1 CCNB2 CCND1 CCNE2 CD44 CD63 CD82 CDC20 CDC25B CDC27 CDC42 CDC6 CDCA3 CDCA7 CDCA8 CDK1 CDK16 CDK4 CDKN2C CDKN2D CDKN3 CDT1 CEBPZ CENPA CENPE CENPF CENPN CENPW CEP55 CFL1 CFL2 CHAF1A CHCHD10 CHI3L1 CHI3L2 CIB1 CIRBP CISD1 CKAP2 CKAP2L CKAP5 CKB CKS1B CKS2 CLEC11A CLIC1 CLSPN CNIH4 COL14A1 COL1A1 COL1A2 COL4A1 COL4A2 COL6A1 COL8A1 COTL1 COX20 COX8A COXFA4L2 CRIP1 CRIP2 CSPG4 CTSL CXCL3 CXCL6 CXCL8 CYB5R3 CYBA CYP1B1 DBF4 DBI DCTN3 DCTPP1 DDAH2 DDX39A DEPDC1 DIAPH3 DLGAP5 DNAJC9 DOK1 DRAP1 DTL DTYMK DYNC1I2 DYNC2I2 DYNLL1 E2F1 ECRG4 ECT2 EFEMP1 EIF3F EIF4EBP1 EMC9 EMD EMP2 EMP3 ENO1 EPB41L2 EPSTI1 EXT1 EZR FAM111B FBN1 FEN1 FGF2 FGFR1 FKBP2 FLOT1 FN1 FOXM1 FST FTH1 FTL FXYD5 FZR1 G0S2 G2E3 GALNT1 GAS1 GAS2L3 GBP1 GGCT GINS2 GMNN GNAI2 GNB2 GNG5 GPATCH4 GPM6B GPSM2 GPX4 GREM1 GTF2A2 GTSE1 H1-1 H1-2 H2AJ H2AX H2AZ1 H2AZ2 H3-3B H4C3 HAPLN1 HDGF HELLS HES1 HES4 HINT1 HJURP HLA-A HLA-B HMG20B HMGB1 HMGB2 HMGB3 HMGN1 HMGN2 HMMR HNRNPA1 HNRNPA2B1 HNRNPH3 HNRNPM HOMER3 HP1BP3 HSP90B1 HSPA8 HSPB1 HSPB7 ID4 IER3 IFI27 IFI44L IFITM2 IFITM3 IGFBP2 IGFBP3 IGFBP4 IGFBP5 IGFBP6 IGFBP7 IKBIP IL6 ILF2 IMP4 IQGAP1 IQGAP3 ITGA11 ITGB1BP1 JPT1 KIF11 KIF20A KIF20B KIF22 KIF23 KIF2C KIF4A KIF5B KLHL42 KNL1 KNSTRN KPNA2 LBH LGALS1 LMCD1 LMNA LMNB2 LMO4 LRRFIP2 LSM4 LSM5 MAD2L1 MAD2L2 MAP1B MAP1LC3A MAP4K4 MAP7D3 MAPRE1 MCM10 MCM2 MCM3 MCM4 MCM5 MCM6 MCM7 MEDAG MGLL MGP MGST1 MKI67 MLF2 MMP2 MORF4L2 MRPL12 MRPL17 MRPL51 MT-ND2 MT-ND5 MT1E MT1F MT1H MT1M MT1X MT2A MTCL2 MXD3 MYL12B MYO1B MZT1 MZT2B NASP NAV2 NCAPD2 NDC80 NDUFAF3 NEK2 NEXN NGF NME1 NNMT NOP56 NOSIP NPC2 NPR3 NR2C2AP NR4A1 NRP2 NTAN1 NUCB2 NUCKS1 NUCLEOLIN NUDT1 NUF2 NUSAP1 NXT1 ODC1 OLFM2 ORC6 PAFAH1B3 PAK4 PAPPA PAQR4 PBK PCMT1 PCNA PDLIM4 PDXK PENK PFN1 PHF19 PHLDA1 PHLDA2 PIF1 PIMREG PIN1 PITX1 PLA2G2A PLIN2 PLIN3 PLK1 PLK2 PLOD2 PLP2 PLPP3 POLD3 POLR3K PRC1 PRMT2 PRR11 PRR13 PSMC3IP PSRC1 PTGES3 PTMS PTTG1 PTTG1IP PTX3 RAB32 RAC1 RACGAP1 RAD21 RALBP1 RAN RANGAP1 REEP4 RFC1 RHEB RHOB RHOC RNF24 RNF26 RNF5 RPL29 RPL34 RPL39 RPL39L RPL41 RPS12 RPS27L RSPO3 RUVBL2 S100A10 S100A11 SACK1D SAPCD2 SDCBP SELENOM SELENOS SERPINE1 SERPINE2 SFPQ SGO1 SGO2 SKA2 SLBP SLC1A5 SLC39A14 SMC2 SMC4 SMCO4 SMS SMTN SNAPC1 SNORC SNRPG SON SOX4 SPC25 SPDL1 SPHK1 SRM SRP9 SRSF10 STAT1 STC2 STING1 STMN1 SUN2 SURF4 TACC3 TAGLN TAGLN2 TCEAL9 TGFBI TGM2 THBS1 TIMM10 TIMM13 TK1 TM4SF1 TMBIM6 TMEM106C TMEM147 TMEM160 TMEM50A TMSB4X TNFRSF11B TOP2A TPGS2 TPM1 TPM3 TPX2 TRIOBP TROAP TUBA1B TUBA1C TUBB TUBB4B TUBB6 TYMP TYMS UAP1 UBALD2 UBB UBE2A UBE2C UBE2L3 UBE2L6 UBE2S UHRF1 UNG UPF3A USP1 VCAN VIM VPS29 WARS1 WDR76 WNT5A WSB1 YWHAH YWHAQ YWHAZ ZFP36L2 ZNF706
Column: mmc4.xlsx-Table_S3-Table_S2_DEGs_between_ProFC_and_ProFC-2; mmc4.xlsx-Table_S3-Unnamed_7

Genes (547): ACAN ACTB ACTG1 ACTN4 ADAMTS1 ADAR ADIRF ADRM1 AEBP1 AHNAK AHR AIMP2 AKR1B1 AKR1C1 ANXA6 APLP2 APOL2 APOL6 ARHGAP29 ARID5B ARL4C ARLN ARPC1B ARPC5L ARSJ ATF4 ATF5 ATP1B1 ATP5F1B ATP5ME ATP6V1G1 AUP1 AURKAIP1 AXL B2M B4GALT4 BCL3 BDNF BEX3 BGN BMP2 BOC BOLA3 BST2 BTG3 C11orf96 C1GALT1 C1QBP C1R C1S C1orf122 CALD1 CALR CALU CAPNS1 CAV1 CAVIN3 CCDC80 CCDC85B CCL2 CCL20 CCL3 CCL5 CCL7 CCN1 CCN6 CCND1 CCNL1 CCT7 CD248 CD74 CD99 CDC42EP3 CDH11 CDK5RAP2 CDV3 CEBPB CEMIP CH25H CHI3L1 CHMP5 CHPF CIAO2B CISD3 CKAP4 CLDN11 CLEC11A CLIC1 CLTB CMPK2 CNN2 COL12A1 COL1A1 COL1A2 COL3A1 COL4A1 COL4A2 COL5A1 COL5A2 COL6A3 COPZ2 COXFA4L2 COXFA4L3 CPE CRYAB CSNK2B CXCL1 CXCL12 CXCL16 CXCL2 CXCL3 CXCL5 CXCL8 CXXC5 CYBA CYBRD1 CYC1 CYCS CYTL1 DAB2 DDA1 DDX21 DDX24 DESI1 DHRS3 DHX36 DKC1 DNAJA1 DNAJC1 DOK1 DSTN DTX3L DUSP4 DYNLT1 EBNA1BP2 EDF1 EEF1A1 EEF1B2 EFEMP2 EI24 EIF1 EIF2AK2 EIF2S2 EIF3F EIF3I EIF3L EIF4EBP1 EIF5 EIF6 ELL2 ELP5 EMILIN1 EMP3 ENAH ENG ENPP2 EPDR1 EPSTI1 F3 FAM114A1 FAM174C FAM20C FAP FDX1 FGF1 FGF7 FGFR1 FKBP4 FN1 FNDC1 FOS FOSB FSCN1 FST FYN G0S2 GADD45GIP1 GALNT1 GAS1 GAS6 GBP1 GBP3 GDF5 GDF6 GLRX GLS GNAS GNG11 GPATCH4 GPX1 GPX4 GSTP1 GTPBP4 H2AZ1 H4C3 HAS2 HAX1 HCFC1R1 HDLBP HEG1 HES1 HES4 HLA-A HLA-B HLA-C HLA-E HLA-F HMGA1 HMGN1 HMOX1 HOXC8 HSP90AA1 HSP90AB1 HSPA5 HSPA8 HSPB1 HSPB6 HSPD1 HTRA1 ICAM1 IDH2 IER2 IER3 IFI27 IFI27L2 IFI35 IFI44 IFI44L IFI6 IFIT1 IFIT3 IFITM3 IGFBP2 IGFBP4 IGFBP5 IGFBP6 IGFBP7 IL11 IL15RA IL6 IL6ST IMPDH2 INHBA IRF1 IRF7 ISG15 ISG20 ISLR ITGA11 ITGAE JAG1 KCNMA1 KDELR2 KLF2 KRT7 LAP3 LBH LGALS1 LIF LMO7 LOX LPAR1 LRMDA LRP1 LRRFIP1 LSP1 LTAP1 LTBP2 LUM LY6E MAFF MAGED1 MAP1LC3A MAT2A MEDAG MEST MFAP5 MGLL MGP MGST1 MLF2 MMP14 MMP2 MMP3 MRC2 MRPL12 MRPL20 MRPL27 MRPL32 MRPL37 MRPL54 MRPS12 MRPS15 MRPS18C MRPS6 MT-ND2 MT-ND3 MT1E MT1G MT1M MT2A MTHFD2 MX1 MXRA8 NAA38 NBL1 NDP NDUFAB1 NDUFB1 NDUFS5 NFKBIA NGF NHERF2 NHP2 NIFK NME1 NME4 NNMT NOP16 NOP56 NOTCH2 NPC2 NQO1 NQO2 NR4A1 NTN4 NUB1 NUCLEOLIN NUPR1 OAS1 OAS2 OAS3 OAT OAZ1 OLFM2 OLFML3 OSGIN2 OST4 PA2G4 PALMD PAPPA PARP12 PARP14 PARP9 PCOLCE PDGFRA PDIA4 PDLIM2 PDLIM4 PDLIM5 PDPN PENK PFDN2 PHACTR2 PHB1 PHF14 PHLDA2 PID1 PLAAT4 PLAC9 PLEKHA3 PLIN3 PLSCR1 PMEPA1 POLD2 POLR2L POMP POSTN POU2F2 PPDPF PPFIBP1 PRDX1 PRELID1 PRRX2 PSAT1 PSMA2 PSMA3 PSMA4 PSMA7 PSMB1 PSMB7 PSMB8 PSMB9 PSMC5 PSMD7 PSME1 PSME2 PTMS PTPN12 PTX3 PXDN RAB13 RAC1 RAD23A RAN RANBP1 RASSF8 RBCK1 RBPJ RERG RNF213 RPL10A RPL13A RPL22L1 RPL3 RPL31 RPL34 RPL37 RPL37A RPL38 RPL39 RPL5 RPL6 RPL7 RPL7A RPS10 RPS15A RPS18 RPS19BP1 RPS26 RPS27 RPS28 RPS29 RPS3 RPS3A RPS4X RPS7 RPS9 RPSA RRAS2 RRBP1 RSPO3 S100A13 S100A2 S100A6 SAMD9L SAT1 SCG5 SCO2 SEC61A1 SEC61B SELENOH SELENOP SEMA3A SEMA3C SERF2 SERPINE2 SERPINH1 SFPQ SFRP4 SHFL SHISA5 SHMT2 SLC25A5 SLC25A6 SLC38A2 SLC39A14 SLC39A3 SLC3A2 SLC5A3 SLC7A11 SLC7A2 SLPI SLTM SMOC1 SMOC2 SNAPC1 SNRPB SP100 SPARC SPATS2L SQSTM1 SRM SRSF2 SSR3 SSU72 STAT1 STC2 STEAP4 STK17A STK17B STOML2 SURF4 TAGLN2 TAP1 TAP2 TARS1 TCEA1 TCEAL9 TFPI2 TGFBI TGFBR2 TGM2 THY1 TIMMDC1 TIMP1 TIMP2 TLN1 TM2D1 TM4SF1 TMA7 TMEM147 TMEM258 TMSB10 TMSB4X TNFAIP3 TNFRSF12A TNFRSF14 TOMM40 TOMM5 TPM4 TPT1 TRAM1 TRAPPC4 TRIM22 TRIM56 TRIM69 TSC22D1 TTC3 TUBA1A TUBA1B TYMP UAP1 UBC UBE2L6 UPP1 UQCC3 UQCRB USP18 VAMP5 VCAM1 VCAN VEGFA VEPH1 VGLL3 VIM WARS1 WNT5A XAF1 YBX3 YPEL3 ZC3H12A ZC3H15 ZFP36 ZFR ZNF593 ZNFX1
Column: mmc5.xlsx-TableS4_ProFC-Unnamed_0; mmc5.xlsx-TableS4_ProFC-gene; mmc5.xlsx-TableS4_HTC-1-Unnamed_0; mmc5.xlsx-TableS4_HTC-1-gene

Genes (1262): A4GALT AAK1 ABHD14B ABI3BP ABL2 ACADVL ACAN ACAT2 ACO2 ACSL4 ACTB ACTG1 ACTN4 ACTR6 ADAMTS1 ADAMTS5 ADAR ADH5 ADI1 ADIRF ADK ADPRM ADPRS ADRM1 AEBP1 AGTRAP AHNAK AHR AHSA1 AIMP1 AKAP12 AKAP9 AKR1B1 AKR1C3 ALDH3A2 ALG2 ALKBH5 ALKBH7 AMD1 ANAPC13 ANG ANGPTL4 ANKH ANP32A ANXA1 ANXA11 ANXA2 ANXA5 AOPEP AP2M1 APLP2 APOL2 APOL3 APOL6 APOO ARF1 ARF4 ARL1 ARL3 ARL6IP1 ARL6IP5 ARL8B ARMCX3 ARPC1A ARPC5 ARPC5L ASAH1 ASS1 ASXL1 ATF3 ATG101 ATOX1 ATP13A3 ATP1B3 ATP5F1E ATP5MC1 ATP5ME ATP5MG ATP5PF ATP6V0B ATP6V0E1 ATP6V1B2 ATP6V1E1 ATP6V1G1 AURKAIP1 AVPI1 AZIN1 B2M BACH1 BAD BAG3 BASP1 BAX BBC3 BCAS2 BCL2A1 BEST1 BET1 BET1L BEX2 BEX4 BGN BIRC2 BLOC1S6 BLZF1 BNIP3 BOD1 BORCS7 BRD2 BRD7 BRI3 BST2 BTF3L4 BTG1 BTG3 BTN3A2 BUD31 C11orf24 C11orf96 C12orf57 C14orf119 C19orf53 C1D C1QTNF1 C1S C1orf52 C6orf62 C8orf33 C9orf78 CA12 CAB39L CALD1 CALHM2 CALM1 CALR CAMLG CAPN2 CAPNS1 CARHSP1 CARS1 CASP4 CASP7 CAVIN1 CBR1 CBX5 CCAR1 CCDC80 CCL2 CCL20 CCL3 CCL3L3 CCL5 CCN1 CCN2 CCND1 CCND2 CCNI CCNL1 CCT6A CCT8 CD151 CD40 CD44 CD47 CD68 CD74 CD82 CDC42 CDK2AP2 CDK5RAP3 CDKN2B CDO1 CDV3 CEBPB CEBPD CEBPG CEBPZ CEMIP CES1 CFAP36 CFAP68 CFLAR CHCHD2 CHI3L1 CHI3L2 CHMP2B CHMP5 CIAO2B CIB1 CIRBP CISD2 CITED2 CKS2 CLDND1 CLEC11A CLMP CLTA CMPK1 CMPK2 CMSS1 CNBP CNIH1 CNN2 CNN3 CNPY2 COA3 COA6 COL12A1 COL1A1 COL1A2 COL3A1 COL5A1 COL5A2 COL6A1 COL6A2 COL6A3 COMMD3 COMMD6 COMP COPE COPRS COPS6 COPS9 COPZ2 COX17 COX19 COX20 COX4I1 COX6B1 COX6C COX7A2L COX7B COXFA4 COXFA4L2 CP CPE CPXM1 CREG1 CRELD1 CRELD2 CREM CRIP2 CRYAB CSDE1 CSF2 CSNK1A1 CSNK1G1 CST3 CSTB CTBS CTDSP2 CTNNB1 CTSC CTSD CTSS CTSZ CUTA CWC27 CXCL3 CXCL5 CXCL6 CXCL8 CXXC5 CYB5A CYBRD1 CYC1 CYCS DAB2 DAD1 DAP DAZAP1 DBI DCAF10 DCN DDA1 DDIT3 DDIT4 DDX1 DDX18 DDX21 DDX24 DEK DERL1 DESI1 DGUOK DHRS4 DHX29 DMAC1 DMKN DNAJA1 DNAJB11 DNAJB2 DNAJB4 DNAJB6 DNAJB9 DNAJC1 DNAJC21 DNAJC25 DNAJC3 DNPEP DNTTIP1 DOHH DPCD DPH3 DPM1 DRAM1 DRAP1 DSTN DTX2 DTX3L DUSP10 DUSP14 DUSP5 DYNC1I2 DYNLL1 DYNLRB1 DYNLT1 DYNLT3 DYRK3 DYRK4 EBNA1BP2 ECRG4 EDF1 EEF1A1 EEF1B2 EEF1D EFEMP1 EGFLAM EGR1 EHD1 EI24 EID1 EIF1B EIF2AK2 EIF3A EIF3G EIF3J EIF4A1 EIF4A2 EIF5 EIF5A EIF6 ELN ELOA ELOC ELOVL5 ELP5 EMC9 EMILIN1 EMP1 EMP2 ENAH ENG ENO1 ENO2 ENSA ENY2 EPB41L2 EPSTI1 ERGIC2 ERH ERP29 ESF1 ETF1 ETV7 EVA1B FADS1 FAM174A FAM177A1 FAM3C FAP FAU FBN1 FCAMR FCMR FEN1 FGF2 FHL1 FHL2 FIBIN FICD FIS1 FKBP11 FKBP2 FKBP3 FLNA FMOD FN1 FNBP4 FOS FOSB FOSL1 FOXP1 FSTL1 FTL FUZ G3BP2 GABARAPL2 GALNT1 GALNT15 GALNT2 GAPDH GBP1 GBP2 GBP3 GBP4 GCH1 GCLM GDF15 GFPT1 GFPT2 GHITM GLIPR1 GLRX5 GLUL GMDS GNAI2 GNG11 GNL3 GNPNAT1 GOLGA4 GOLGA5 GOLT1B GON7 GORASP2 GOSR2 GOT1 GPANK1 GPATCH4 GPBP1 GPC6 GPX1 GPX4 GSN GSTO1 GSTP1 GUK1 H2AJ H3-3A H3-3B H4C3 HAGH HAPLN1 HAPLN3 HAS2 HAT1 HAX1 HCCS HDDC3 HERPUD1 HES4 HIF1A HIPK2 HLA-A HLA-B HLA-C HLA-E HLA-F HM13 HMGA1 HMGB1 HMGN1 HMGN2 HMOX1 HNMT HNRNPA0 HNRNPA2B1 HNRNPA3 HNRNPAB HNRNPC HNRNPD HNRNPH3 HNRNPL HSBP1 HSD11B1 HSP90AA1 HSP90B1 HSPA13 HSPA1B HSPA5 HSPA8 HSPA9 HSPD1 HSPE1 HSPH1 HTATIP2 HYOU1 IAH1 ID1 ID2 ID3 IDI1 IDO1 IER2 IER3IP1 IER5 IFI27 IFI27L1 IFI35 IFI44 IFI44L IFI6 IFIT2 IFIT3 IFITM2 IFNGR1 IFT20 IGFBP2 IGFBP5 IGFBP6 IL15RA IL1B IL20 IL23A IL32 IL36G IL6ST IL7R INO80C INSIG1 INSIG2 IRF1 ISCU ISG15 ISG20 ISLR ISOC2 ITGA1 ITGA11 ITGA5 ITGAE ITGB1 ITGB8 ITM2B ITM2C JAG1 JMJD6 JTB JUNB KDELR2 KDELR3 KIF22 KLC1 KLF10 KLF5 KRT8 KTN1 KXD1 KYNU LAMB2 LAMTOR3 LAMTOR5 LAP3 LAPTM4A LARP6 LCN2 LDHA LGALS1 LGALS3 LIF LMAN1 LMAN2 LOX LPP LRIF1 LRP1 LRRC47 LRRFIP1 LSM2 LSM3 LSM5 LSM8 LTAP1 LTBP2 LUM LY6E LY96 MAF MAFF MAFG MAGOH MAGOHB MAGT1 MANF MAP1LC3B MAP3K13 MAP7D3 MAPRE1 MARCKS MAT2A MAX MBNL1 MCTS1 MDK MED10 MEDAG MEI1 MESD METTL25B METTL9 MFGE8 MGAT2 MGP MGST1 MGST3 MIA MICOS13 MIEN1 MIF MIS12 MKKS MLEC MMP13 MMP14 MMP3 MORF4L2 MPDU1 MPHOSPH6 MPHOSPH8 MPLKIP MPV17 MPV17L2 MRPL12 MRPL32 MRPL33 MRPL4 MRPL40 MRPL43 MRPL50 MRPL52 MRPL55 MRPL57 MRPL9 MRPS12 MRPS18A MRPS21 MRPS31 MRPS33 MRPS6 MSANTD3 MSC MT-ATP6 MT-CO1 MT-CO2 MT-CO3 MT-CYB MT-ND1 MT-ND2 MT-ND4 MT-ND4L MT-ND5 MT-ND6 MT1A MT1E MT1F MT1G MT1H MT1M MT1X MT2A MTDH MTHFD2 MTHFD2L MTLN MTPN MTRES1 MTRFR MXRA8 MYDGF MYL12A MYL6 MYL6B MZT1 N4BP2L2 NAA20 NAA38 NAMPT NANS NBEAL1 NBPF14 NCBP2 NCOA7 NCOR1 NDP NDUFA11 NDUFA13 NDUFA2 NDUFA3 NDUFA9 NDUFAF4 NDUFAF8 NDUFB1 NDUFB2 NDUFB4 NDUFB5 NDUFC1 NDUFS4 NDUFS5 NDUFS6 NENF NEU1 NFE2L1 NFE2L2 NFIC NFKBIA NGF NIBAN1 NICOL1 NIFK NMB NME2 NME4 NMI NOP10 NOP53 NOS2 NPM1 NQO1 NR1D1 NR3C1 NR4A1 NR4A2 NRDE2 NREP NSMCE1 NT5C3A NT5C3B NTPCR NUB1 NUCB2 NUCKS1 NUDC NUPR1 NUS1 NXT1 OAS1 OASL OAZ1 OCIAD1 OLFML3 OPTN ORMDL1 OSER1 OSTC P4HA2 P4HB PAICS PALMD PAPOLA PAPPA2 PARM1 PARP12 PARP14 PARP9 PCBP2 PCGF5 PCMT1 PCOLCE PCYT1A PDAP1 PDCD5 PDGFRA PDIA3 PDIA4 PDIA6 PDLIM2 PDLIM4 PDPN PELO PENK PEX2 PFDN1 PGM3 PHF5A PHLDA1 PHLDA2 PHLDA3 PHPT1 PI3 PIGP PILRA PIM3 PIP4P1 PITHD1 PJA2 PKM PLA2G2A PLA2G4A PLAAT3 PLAAT4 PLAC9 PLAUR PLEKHJ1 PLGRKT PLIN2 PLP2 PLPP5 PLSCR1 PLTP PLXDC2 PMAIP1 PMF1 PML PMP22 PNKD PNPLA8 PNRC1 POLE4 POLR2F POLR2H POLR2I POLR2K POLR2L POLR3D POMP POP7 POPDC3 POU2F2 PPA1 PPDPF PPFIBP1 PPIA PPIB PPP1R10 PPP1R15A PPP1R2 PPP3CA PRDX4 PRELP PRMT1 PRRX1 PRRX2 PSAP PSMA1 PSMA3 PSMA5 PSMA7 PSMB2 PSMB6 PSMB8 PSMB9 PSMC2 PSMD12 PSMD3 PSMD7 PSME1 PSME2 PSMG4 PTGES2 PTGR1 PTGS2 PTMS PTP4A1 PTPA PTPRE PTRH2 PTS PTTG1 PXDN PYURF RAB13 RAB18 RAB5A RABAC1 RABGGTB RAC1 RACK1 RALA RAMAC RAMP1 RANBP1 RARS1 RBCK1 RBM39 RCN1 RER1 RERG RETREG1 RFNG RGCC RHEB RHOA RHOBTB3 RHOC RHOD RHOQ RIPK2 RMDN3 RNASEH1 RND3 RNF113A RNF149 RNF181 RNF187 RNF24 ROMO1 RPA3 RPF2 RPL10 RPL13 RPL13A RPL14 RPL15 RPL18 RPL18A RPL19 RPL21 RPL22L1 RPL23 RPL23A RPL24 RPL26 RPL27 RPL27A RPL28 RPL29 RPL30 RPL31 RPL32 RPL34 RPL35 RPL35A RPL36A RPL36AL RPL4 RPL41 RPL5 RPL7L1 RPL8 RPLP1 RPLP2 RPS10 RPS11 RPS12 RPS13 RPS14 RPS15 RPS15A RPS16 RPS17 RPS18 RPS19 RPS20 RPS21 RPS23 RPS24 RPS25 RPS27A RPS28 RPS29 RPS3 RPS3A RPS5 RPS6 RPS7 RRAD RRBP1 RRP36 RSAD2 RSF1 RSL24D1 RTRAF RWDD1 S100A10 S100A11 S100A13 S100A6 S100B SAA1 SAMD9L SAP18 SAP30 SAR1A SAR1B SARAF SBDS SCAF11 SCARB2 SCG5 SCML1 SCRG1 SDC2 SDC4 SDF2L1 SDHB SDHC SEC11C SEC13 SEC22B SEC23B SEC31A SEC61A1 SEC61B SEC61G SEL1L SELENOH SELENOK SELENOM SELENOP SELENOS SELENOT SERBP1 SERP1 SERPINA1 SERPINB7 SERPINE2 SERPINH1 SESN2 SET SF3B5 SFPQ SGK1 SH3BGRL3 SH3BP5 SHMT2 SHOC2 SIKE1 SIRPA SKA2 SLAIN2 SLBP SLC15A4 SLC25A37 SLC25A39 SLC25A5 SLC30A1 SLC30A5 SLC30A7 SLC39A14 SLC39A7 SLC3A2 SLC43A3 SLC5A3 SLC7A11 SLC7A2 SLFN5 SLIRP SLPI SMCO4 SMIM20 SMIM26 SMOC1 SMOC2 SMS SNAI2 SNRNP27 SNRPB2 SNRPD1 SNRPD2 SNU13 SNX17 SNX3 SOCS2 SOCS3 SOD1 SOD3 SON SOX4 SP100 SPARC SPART SPATS2L SPCS1 SPCS2 SPCS3 SQOR SQSTM1 SREK1IP1 SRM SRP54 SRPRA SRPRB SRRM2 SRSF1 SSB SSR2 SSR3 SSR4 SSU72 ST3GAL1 STAT1 STC2 STING1 STK17A STMN1 STX11 SULF1 SULF2 SUMO2 SUPT4H1 SURF4 SVIP SWI5 TACSTD2 TAF12 TAF1D TAF9 TANK TAP1 TATDN1 TBCB TBL1XR1 TBPL1 TCEA1 TCF25 TERF2IP TEX30 TFG TFPI2 TFPT TFRC TGDS TGFBI TGIF1 THAP7 THUMPD3 THY1 TIMM10B TIMM17A TIMM17B TIMM44 TIMMDC1 TIMP1 TIMP2 TIMP3 TLCD1 TM2D2 TM4SF1 TMBIM6 TMED2 TMED5 TMED7 TMED9 TMEM126A TMEM140 TMEM147 TMEM160 TMEM167A TMEM167B TMEM208 TMEM219 TMEM248 TMEM255B TMEM258 TMEM263 TMEM38B TMEM39A TMEM41B TMEM50B TMEM70 TMSB4X TNC TNFAIP2 TNFAIP3 TNFAIP6 TNFAIP8 TNFRSF11B TNFRSF12A TOMM20 TOMM7 TPD52L1 TPD52L2 TPM2 TPST1 TPT1 TRAF1 TRAM1 TRAPPC2L TRAPPC3 TRAPPC4 TRIB3 TRIM22 TRIM27 TRIM56 TRIM69 TRIP6 TRMT10C TRMT112 TRMT6 TSPAN4 TTC14 TTC3 TTC32 TUBA1A TUBA1B TUBB TUBB6 TUBE1 TUSC2 TUSC3 TXN2 TXNRD1 TYMP TYMS UBA1 UBA5 UBA52 UBALD2 UBE2B UBE2D1 UBE2E2 UBE2E3 UBE2L3 UBE2L6 UBE2M UBXN1 UBXN4 UFM1 UGP2 ULBP2 UPP1 UQCC2 UQCRB UQCRQ UXT VAMP2 VAMP5 VCAM1 VCAN VIM VKORC1 VMA22 VNN1 VPS35L VSIR WARS1 WBP11 WBP2 WDR18 WNT5A WSB1 WTAP XAF1 XBP1 XIAP YBX1 YBX3 YIF1A YIPF3 YIPF5 YPEL3 YRDC YTHDF2 YWHAB YWHAE YWHAG ZC3HAV1 ZCCHC17 ZFAND5 ZFP36L2 ZFPL1 ZNF385A ZNF385D ZNF506 ZNF580 ZNF593 ZNFX1 ZNHIT1 ZP3 ZPR1 ZRANB2 ZSWIM7
Column: mmc5.xlsx-TableS4_HomC-Table_S4_DEGs_between_healthy_and_OA_cartilage_for_HomC_HTC-1_and_ProFC; mmc5.xlsx-TableS4_HomC-Unnamed_7

Paper: PMC11697194
